Paper: PMC5754795
Gene lists read by software from the paper's tables and supplementary files (Rummagene). Names were converted to human gene symbols, whatever the organism studied; row order is not kept.

Column: pnas.1713736114.sd01.xlsx-alpha_promoter_hypo_alpha-Gene_ID
Caption: in the array are located in gene bodies or intergenic regions (Fig. 6B and **Dataset S1**)
Genes (6): MSANTD1, GCG, FRRS1L, CRH, FAP, PLPPR1

Column: pnas.1713736114.sd01.xlsx-alpha_promoter_hypo_alphabeta-Gene_ID
Caption: in the array are located in gene bodies or intergenic regions (Fig. 6B and **Dataset S1**)
Genes (31): DOP1B, RCAN2, SLC7A2, MLIP, L2HGDH, GSTCD, ASB4, ITLN1, SEZ6, PECR, MTMR7, MISP, LIPC, CCDC86, CHGA, PKIA, ACMSD, SCGB2A1, CEACAM1, SLC38A4, MRPL28, PDZK1, LRRTM2, YJEFN3, PDE4D, GDAP1L1, ST3GAL5, PIP4K2B, KRT2, MUC13, HEPACAM2

Column: pnas.1713736114.sd01.xlsx-beta_promoter_hypo_beta-Gene_ID
Caption: in the array are located in gene bodies or intergenic regions (Fig. 6B and **Dataset S1**)
Genes (9): ENTPD3, SLC2A2, DDR1, EDARADD, INS, ASAP1, WLS, IL20RA, PDX1

Column: pnas.1713736114.sd01.xlsx-beta_promoter_hypo_alphabeta-Gene_ID
Caption: in the array are located in gene bodies or intergenic regions (Fig. 6B and **Dataset S1**)
Genes (31): CDH22, BLK, TXLNA, ELMO1, IGFALS, EDARADD, NT5DC2, SLC8A1, G6PC2, B3GALT4, INS, KCNK16, DDN, PFKFB2, CPE, CAMKK1, SLC30A8, CD72, MYT1L, HDAC9, PLEKHA6, FTCD, KCNH2, FXYD2, FFAR1, PNMA8B, SCG3, ABRACL, NPR2, KCNK17, AMPD3
